Paper: PMC7550664
Source: Rummagene, which extracts columns of genes from supplementary tables. Genes are given as human symbols even where the study used another organism, and not in the table's order.

Column: Table_1.docx-0-Symbol
Caption: differentiation, metabolism and insulin production within the wider CpG islands that spanned these regions (**Supplementary Table S1**)  ChIP-seq data for proteins binding the CpG island region of the INSR promoter  Click here for additional data file
Genes (114): TRIM22, HNRNPL, HNF4G, KDM1A, XRCC5, DACH1, RELB, HDAC6, ZBTB33, ELF1, MYC, TAF1, NCOR1, RAD21, REST, KDM4A, SKI, PCBP2, RAD51, ZNF384, ZHX2, RBFOX2, MNT, HNF4A, PHF8, HDAC1, EP300, HDAC2, EED, ASH2L, CREB1, NRF1, MEF2B, RFX5, MLLT1, MTA3, MEF2C, ZBTB7A, GATAD2B, YY1, ZNF207, SMC3, EZH2, NR2F6, E2F6, DPF2, CHD4, SRF, SMARCA5, CREM, FOXK2, ZSCAN29, ETS1, JUND, TAF7, HNRNPLL, BACH1, RBM39, ESRRA, U2AF1, FOXA1, KDM5A, IRF3, TBL1XR1, TAF15, TFAP4, SP1, BHLHE40, USF2, CHD1, SMARCA4, RCOR1, MEF2A, POLR2A, ATF7, L3MBTL2, USF1, RB1, RBBP5, IKZF1, ZNF687, RUNX3, PBX3, RXRA, FUS, IRF1, TCF12, IKZF2, POLR2G, BCL3, GABPA, HNRNPK, TBP, PCBP1, ZFX, MXI1, ZNF217, E2F8, CTCF, NEUROD1, HCFC1, ZNF282, ARID3A, EGR1, RNF2, AGO2, NFIC, NBN, SIN3A, EBF1, FOSL2, NR2F2, ZNF143, MAX
